Paper: PMC10253367
Gene lists read by software from the paper's tables and supplementary files (Rummagene). Names were converted to human gene symbols, whatever the organism studied; row order is not kept.

Column: ijms-24-09486.pdf-0-Table_1
Genes (14): ITPR2, GRIA2, PLCB1, PRKCG, GRIA3, HOMER2, GRIA4, GRIN2C, PLD2, ITPR1, GRIA1, GLS2, PRKCA, SHANK3

Column: ijms-24-09486.nxml--Protein
Caption: the glutamatergic pathway is biologically considerable in spite of gabaergic, cholinergic and dopaminergic ones, **Table 2**  Differentially expressed genes involved in gabaergic, cholinergic or dopaminergic synapsisGABRA3GABRG3GABRR2CHRNA3CHRNA6CHRNA7CHRNB2PRKACBMAPK1CREB3L3CREB3L4CREB5SLC18A3DRD4CALYDDC
Genes (5): GLS, HSPG2, GPLD1, PRRT2, SHANK2
